Gene lists read by software from the paper's tables and supplementary files (Rummagene). Names were converted to human gene symbols, whatever the organism studied; row order is not kept.

Genes (6): ATG5, ATG4A, ATG4B, ATG4C, ATG4D, ATG7
Column: ijms-25-08182.nxml-Table_1-Localization

Genes (13): ATG4B, ATG4C, ATG2B, ATG4A, ATG14, ATG7, ATG3, ATG2A, ATG12, ATG16L1, ATG10, ATG5, ATG4D
Column: ijms-25-08182.nxml-Table_3-Primary_Antibody

Paper: PMC11311497
